Source: Rummagene, which extracts columns of genes from supplementary tables. Genes are given as human symbols even where the study used another organism, and not in the table's order.

Genes (24): TBX3, GRIN2A, CDKN2A, KRAS, KMT2D, KCNH2, RUNX1, KMT2B, IL7R, NCOA1, FGFR3, TGFBR2, NRAS, RARA, SMO, JAK2, FLT3, ATM, RAD50, FLT4, BRCA1, RXRA, ARID1B, SDHB
Column: main.nxml--Gene
Caption: were stop-gain variants, 17 nonsynonymous, four synonymous SNVs, and one was an intronic mutation (**Table 2**)  Complete list of the 25 relapse-appearing mutations. Variant and protein change information are derived from the MANE selected transcript for the corresponding gene; Function and Treatment are derived from the Molecular Tumor Board databaseKCNH2JAK2GRIN2ASDHBFGFR3ARID1BCDKN2ARXRAFLT4FLT3TGFBR2TBX3NRASBRCA1NCOA1IL7RRAD50ATMKMT2DRARAKMT2BRUNX1SMOKRAS

Genes (722): STAT4, SPEN, HDAC4, FOXO1, CD3E, CDK8, LAMA2, TOP2B, XIAP, CUL4B, SF3B1, TOP2A, MTCP1, WRN, MSH4, PTPRO, PKD1L1, CYP2C8, PLK2, IL2RA, SF1, RB1, SEMA3A, BCL2, DCUN1D1, FAT1, SDHB, TSPAN3, TPM3, KNSTRN, RPL22, NEK11, MYCN, ZNF354C, CD74, FANCI, ARID2, CTNND2, PIK3C2B, PIK3CB, CDKN1B, FYN, CREBBP, KIT, SPRED1, KRAS, BAP1, RRAGC, PDGFRA, RPS14, PNPLA3, TOPBP1, ABL1, RET, EPOR, NOTCH3, ERBB3, RYBP, FCGR3A, PAK3, CBR1, PMS1, GALNT12, DUT, XPC, PNRC1, CHUK, KNG1, RASA1, MYD88, ACVR1B, IRF4, NOTCH4, LATS1, ACYP2, ABCB1, BRD4, NKX3-1, TENM2, SNCAIP, ACVR2A, RXRG, CD22, FUS, BCOR, REEP5, TEK, HCK, STAT3, CDH11, DOT1L, RERE, MAPK1, KEAP1, SCP2, TSC2, LCK, PIK3C2G, FANCL, IGF2R, MED12, FANCB, TNFSF11, PRDM1, ATIC, INHBA, MCL1, EP300, RPS6KB1, SDK2, STAT5B, AKT3, RRM1, IGF1R, GNAQ, PMAIP1, DNTT, PPM1D, PPP2R2A, BCR, MLH1, RHOA, CYP2C19, PPP2R1A, PIK3CG, ARID5B, IL10, TPMT, PRKDC, JAK2, NFIB, EXT2, ACSL3, RAB3GAP2, JAK1, FSBP, JMJD1C, NRAS, OMD, PIK3C2A, RPL5, RICTOR, RFC4, PEX11A, RIT1, B4GALT3, USP9X, EXO1, ALK, EPHA3, SLX4, XRCC3, ROS1, PPP6C, LRP1B, RNF43, MSH6, TLR4, ATF1, MMS19, MYCL, PTPRT, KLF4, PRKAA1, CYP4A11, FANCA, FAT2, CDH1, NEGR1, COL22A1, EWSR1, ABCC8, ST7, FLT4, BRCA2, GATA6, IFNAR2, WT1, NFE2L3, EDNRA, CTNNB1, SLC28A3, PRKCI, KDM5A, TBX3, REL, ESR1, RNF10, XBP1, HSD17B4, EIF4A2, FCGR3B, BRIP1, NOTCH2, SETD2, EGFR, SLC7A8, RUNX1T1, FGF6, TERT, FGF2, PBX1, BCL2A1, BCL2L1, GSTA1, PRKAR1A, EPCAM, TET2, CBL, SMAD4, DMC1, STK40, LIFR, KAT6A, IRF2, GATA4, CXCR4, TP63, CASP8, PDCD1LG2, INPP4A, NPM1, WEE1, CARM1, CTLA4, ZFHX4, ASCC3, HSPA4, CNTNAP2, AXIN1, HDAC1, FANCD2, TP53, LATS2, MITF, CBLB, SORD, APCDD1, PREX2, RAD54B, WWTR1, BMPR1A, CCDC171, AR, SGK1, ZFHX3, DNAH3, PARP2, FCGR2B, ATR, ABCC4, GLI1, MAP2K1, MAP2K4, USP32, ETV6, MAPKAP1, NF2, FLT1, ERG, CHEK1, MECOM, RAPGEF4, SLIT2, NEIL2, CCDC6, ARID1A, GATA3, SLAMF7, VHL, RBBP8, CTCF, CHEK2, SDHAF2, MYSM1, SMARCD1, SLC34A2, HSP90AA1, SERPINB5, DPYD, SLC22A2, CBR3, CD80, BACH1, POLH, NT5C2, OR11G2, MAP3K1, BIRC2, SRSF7, SPINK1, CHD1, LIG4, DUSP4, CDH9, APOB, KDM6A, EIF1AX, NTRK3, EPHB2, RRP1B, SRSF2, FLI1, RSPO2, ASXL1, CDK2, E2F3, ERBB2, GNAS, CDC25C, MPL, EZH1, ZNF384, KIF5B, EML4, LTK, CUL4A, ACVR1, CD52, PSMB2, MEF2B, NCOR1, NR4A3, PIK3CA, ATM, ACRV1, SESN3, SETBP1, LRRK2, ERCC5, IDH1, TACR1, ABCG2, PCM1, ITCH, PRKCA, POLN, NHEJ1, KMT2C, JAK3, ROBO2, EME1, KIF1B, C1R, PLCG2, FAM117B, MERTK, TFG, SUFU, RAD21, PIGF, CDX2, RAD54L, BRAF, NR3C1, GNRHR, CPEB3, FOXP1, BRCC3, CYLD, SEMA3E, SH2D1A, FAN1, PHOX2B, FANCC, ERCC6, MTRR, CFLAR, C1QB, ZBTB16, SDHC, PAK1, EXOC2, PTPRD, BZW2, NCOA3, CDK4, CASR, ETV4, NLRP1, EPHA6, EPHA5, XPO1, MB21D2, SRSF1, SMARCB1, MTOR, NUP93, BIRC3, CROT, MUTYH, MYC, IKZF1, RAD51C, STAG2, SMC3, TNFSF13B, YAP1, HSD17B3, OR1L1, PARP1, MSI1, FCGR2A, BLM, DOCK2, ARHGAP35, MSR1, CCNI, JAZF1, SPOPL, SDHA, CYP17A1, SDCCAG8, MET, IGF1, CFTR, POLG, EPHB1, ERCC3, IRS2, TAF1L, SIMC1, DNMT3A, FANCF, LRP2, COX6C, EFR3A, STAT5A, MAPK8IP1, ZFAND3, HSD3B2, CDKN2C, MAP3K4, NT5DC1, NQO1, NTRK1, PLK1, FGFR1, TSC1, APC, TGFBR2, CCNA2, BICD1, SCG5, LHCGR, RPS6KA3, TCF7L2, RUNX1, ATMIN, MAP3K13, PPARG, PDGFRB, UPF1, EZR, ICOS, GPBP1L1, PALB2, SUZ12, TXNRD1, PRKCB, IL7R, RYR3, TGFBR1, DICER1, TUBG1, DNAJB13, RAC1, UBXN2A, TYR, SPOP, ANGPT2, TOP3A, CETN2, SMAD3, SHOC2, NFKBIA, STK11, SESN1, SHPRH, TUBD1, ETV1, USP6, ERCC2, POT1, CTNNA1, NTRK2, MAP4K3, AURKA, TSNARE1, SMAD2, RFC1, SLIT3, IL2RG, CD3D, MKNK1, B2M, CCND3, ERBB4, GEN1, NFYA, IKBKE, SESN2, FANCM, PARD3, SMARCA1, GAB2, NCOA4, FGF12, ZNF770, MSI2, PGR, PTGIS, GGH, VEZF1, NAV3, RXRB, CEP55, ZMYM3, KMT2D, NFE2L2, AXL, PPP4R2, VEGFA, ERRFI1, CAMTA1, BRCA1, ARAF, BTG1, NCOA2, PMS2, CD276, NUF2, FLCN, FGF10, FGF7, DSCAM, CSDE1, WWP1, MTAP, TBL1XR1, EXT1, CDC73, SHQ1, NBN, DDR2, CSF1R, C1S, MALT1, SLC4A1, RAD51B, CDK6, CRKL, CREB1, CANT1, COL11A1, RPTOR, KLF6, ROBO1, MAP2K2, PBRM1, YES1, FAT4, MGA, LYN, CYP24A1, DDIT3, MDM4, ZNRF3, CCND2, GNA13, PSMB5, ATP9A, ZNF740, ANGPT1, CARD11, GABRA6, UNC5D, NUTM1, TFE3, PARP4, SSTR2, MUC16, FH, PAX8, TNFAIP3, RYR2, MTDH, CDC27, GSK3B, SMC1A, SLCO1B1, DNMT1, RHEB, MSH2, FBXW7, BARD1, PAX5, NYAP2, KDM5C, FPGS, MAX, ELAC2, FGF19, SH3PXD2A, PTEN, AFF4, TYMS, TET1, CDA, ANKRD62, RAD51D, FAM135B, AXIN2, CHD2, ZNF217, ERCC4, USPL1, AJUBA, NFKB1, HGF, DAXX, RNASEL, GBP3, POLE, POLQ, ABL2, QKI, HAUS3, FGF23, SDC4, FANCE, EZH2, CAMK2G, GID4, INSR, PSMB1, KIAA1549, RECQL, DLGAP1, PTCH1, FMO4, STAG1, FNTA, SYK, LRRK1, PCDH9, PRDM14, GRIN2A, C2CD2, FGF14, SLC45A3, MYB, CDK12, NF1, NABP2, TMPRSS2, CCNE1, RAD52, FGFR2, CD3G, TP53BP1, GRM3, CBFB, MAPK8, XRCC2, ELMO1, XPA, CD274, VWA2, PRKD1, PTP4A1, TIPARP, NFIA, KLHL6, PTPN11, MSH3, CSMD3, TSHR, FANCG, NCOA1, C8orf34, HDAC3, SFXN4, IKBKB, INPP4B, EPHA4, DIS3, ATAD2, BCL6, ALPK1, MS4A1, PIK3C3, CUL3, IFNAR1, IFNGR1, KDR, CD33, MMS22L, NSD1, CYP4A22, GOPC, PIM1, SF3A1, RAF1, CDKN1A, SIN3A, LZTR1, TCF4, YWHAZ, TAF15, DDB2, PDK1, BCL2L11, MGMT, UMPS, TSHZ2, MLH3, VTCN1, DUSP6, HIF1A, RAD51, ZRSR2
Column: mmc2.xlsx-Gene_set_1-gene

Paper: PMC10641709
